Paper: PMC11856698
Source: Rummagene, which extracts columns of genes from supplementary tables. Genes are given as human symbols even where the study used another organism, and not in the table's order.

Column: jcm-14-01243.nxml-Table_3-Gene_ID; jcm-14-01243.nxml-Table_3-Gene_Name
Genes (10): CEACAM5, SLC6A14, IGFBP2, ENO3, CP, KRT19, FHL1, MYH2, MUC5B, ACTA1
